Gene lists read by software from the paper's tables and supplementary files (Rummagene). Names were converted to human gene symbols, whatever the organism studied; row order is not kept.

Genes (9): EZH2, TFDP1, SERPINE1, MSLN, PDK4, TRAF2, OLFM3, CD36, MMP11
Column: Table_2.xls-Sheet1-ID
Caption: used to calculate the fold difference of each group. Primer sequences were shown in **Supplementary Table 2**  Click here for additional data file

Genes (411): ANGPTL4, ZEB1, MAPK1, TLE5, PRKCA, EEF2K, AFAP1L1, KLF12, ANXA5, SOD2, MAP3K7, PLK1, DYNLL2, PPP2CA, TGFB1, NRAS, RAC1, MMP13, GRHL2, SNAI2, CALR, MYH9, ELANE, SIRT6, SRC, MAPK3, GKN1, BSG, CCR7, KL, SPINK1, TIAM1, NFE2L2, PTRH2, MYBBP1A, PAK2, HMGA1, TP63, CDKN2A, IL6, ATF4, ARHGDIA, PAK3, CDH2, RIPK1, QSOX1, BMF, LMO3, BRCA2, CCN1, LDHA, KDM3A, BCL2, JUP, S100A7, ERBB2, SLC2A1, TSG101, ATF2, SMAD4, IKBKG, PRKCQ, CEACAM1, CCN6, MAOA, ABL1, SFN, PPP2R5A, GSK3B, TNFRSF12A, CD24, COL13A1, PDK4, HMCN1, BIRC3, EZR, LPAR1, PCNA, TP53, ARHGEF7, CDK11A, IGF1R, RHOA, MAP3K1, IQGAP1, ILK, ITGA8, EDIL3, PTK2B, CD63, SP1, CEACAM4, LATS1, CDH3, ITGA6, ITGA3, CDCP1, BUB3, CCN2, EIF2AK3, NQO1, ITPRIP, HSP90B1, SERPINB1, BAX, PIK3CA, FAS, CTNNA1, PRKACA, CXCR4, YAP1, PDPK1, BAG1, CDC25C, EZH2, PIK3CB, RANBP9, OCLN, BNIP3L, LRP1, PYCARD, IFI27, PITPNC1, RELA, CDKN3, ZNF304, FOXC2, AFP, SH3GLB1, TAGLN, STAT3, PLAU, PIK3C2B, STK11, ENDOG, F3, CD44, SLC39A6, MAP2K2, HK2, ANGPTL2, HSPB1, TSC2, XAF1, FASN, RAF1, EHMT2, PRDX4, TNFRSF1A, PRKCI, RHOG, BCL2L15, SETD2, CLDN1, PTK6, AKT2, CSNK2A1, SRSF3, PDCD4, CCDC80, SMARCE1, PRP4K, AKT3, DAPK1, NOTCH3, PIK3R3, STK38, ITGB3, SESN3, TFDP1, GLUD1, PIK3R2, CD151, PPP1R13B, ETV4, PAK4, CDK11B, UBE2C, TNFRSF10B, BCL2L2, RBL2, MYC, NGF, MGAT5, MMP9, TRAF2, COL4A2, PAK1, CASP6, CD36, MYO5A, GLO1, RAD9A, TNC, RPS6KB1, TNFSF10, SDCBP, SKP2, ZNF32, SIRT1, TWIST1, PTPN1, PPARG, LAMA3, THBS1, GDF2, ACP1, NOX4, CTNND1, MNX1, MDM2, PTEN, HRAS, EGFR, PIP5K1C, CPEB2, FER, FASLG, HGF, IGF1, MTA1, EPHB6, BAG4, ITGB1, SIK2, E2F1, NTF3, ARHGDIB, MAPK11, ABHD4, CDKN1B, CRYBA1, PTK2, LGALS3, INHBB, CFLAR, CXCL12, MET, CLU, SESN2, MAP2K1, ANKRD13C, PPP2R2D, NKX2-1, MAPK8, ITGA4, CXCL8, PXN, SMAD7, CEMIP, CCAR2, TLE1, TP73, CASP2, EEF1A1, BID, NTRK3, SIRT3, RAC3, ABHD2, BIN1, FN1, LAMC2, RHOQ, CEACAM6, NTRK1, BRAF, ITGAV, AKT1, HMOX1, MSLN, LAMB3, ROCK1, AR, PDGFRB, ITGA2, LGALS1, ACTG1, CBL, BNIP3, PARP1, ADCY10, SCRIB, VTN, ADAMTSL1, CCND1, GNE, CRYAB, SIK1, KRT14, SFRP1, PIK3CG, CTNNB1, XIAP, PRKD1, TUBB3, SERPINA1, PLG, ELK1, RB1, MCL1, PLAUR, CTTN, TLR3, NTRK2, CASP8, CSK, VEGFA, OLFM3, IRF6, ITGB5, SIRPA, ITGA5, DAPK2, CSPG4, F10, CEBPB, MAVS, RHOB, SPP1, PLAT, RACK1, FBLIM1, EGF, NDRG1, RPS6KA3, CRIPTO, TRIM31, CPT1A, PPP2R1A, HAVCR2, EPHA2, LTF, MMP2, CEACAM5, EDA2R, BST2, EDAR, BCL2L11, APOBEC3G, KDR, FOXO3, PDCD6IP, MTDH, TPM1, CYCS, RHOC, PIK3R1, BCAR1, BCL2L1, SHC1, ID2, CASP10, PTGS2, CDK1, PIN1, CHEK2, ITGB4, FADD, MMP11, CASP9, BIRC5, CCDC178, CDC42, YWHAZ, VPS37A, SPIB, CDKN1A, NOTCH1, SLCO1B3, FGF2, DOCK1, ZEB2, CAV1, PHLDA2, RBFOX2, HIF1A, HTRA1, GLI2, BAK1, TLN1, ZBTB7A, PTHLH, BAD, SESN1, SERPINE1, MAD2L1, KRAS, BDNF, S100A4, MTOR, MUC1, PBK, TIMP1, LTB4R2, BMP6, OGT, CASP3, SATB1, DLG1, CEACAM3, FOXA1, SPHK1, DAP3, BUB1, CEACAM8, CDH1, CTBP1, ANXA2, CRABP2, PTPN11
Column: Table_1.xlsx-Sheet1-BRMS1
Caption: from GeneCards database. A relevance score >0.4 was served as the screening condition ( **Supplementary Table 1**)  Click here for additional data file

Paper: PMC9878391
